Paper: PMC12213777
Source: Rummagene, which extracts columns of genes from supplementary tables. Genes are given as human symbols even where the study used another organism, and not in the table's order.

Column: fimmu-16-1553527.nxml-Table_1-Description
Genes (44): CCR7, CCR8, CD1C, CD2, CD3E, CD68, CD79A, CD8B, CSF1R, CTLA4, GZMB, HAVCR2, HLA-DPA1, HLA-DQB1, HLA-DRA, IFNG, IL10, IL12A, IL12B, IL13, IL17A, IL21, IRF5, ITGAM, ITGAX, KIR2DL3, KIR2DL4, KIR2DS4, KIR3DL1, KIR3DL2, KIR3DL3, LAG3, MS4A4A, NRP1, PTGS2, STAT1, STAT4, STAT5A, STAT5B, STAT6, STIM1, TGFB1, TNF, VSIG4
